Source: Rummagene, which extracts columns of genes from supplementary tables. Genes are given as human symbols even where the study used another organism, and not in the table's order.

Genes (14): GLI1, TWIST1, TFEB, IRF1, TP53, SMAD7, MYC, NR3C1, XBP1, HOXA5, DDIT3, CEBPA, TBX2, IRF7
Column: 1752-0509-7-85.nxml--Transcription_factor
Caption: direction consistent with the Ingenuity Systems’ database. According to the results presented in Table **1**  Impact of GN-25 treatment on transcription factor programs in Kras-HMLE-SNAIL cellsTBX2MYCNR3C1TWIST1GLI1SMAD7DDIT3CEBPAHOXA5TFEBIRF1XBP1IRF7TP53

Paper: PMC3848843
